Paper: PMC7823074 (part 4 of 7)
Gene lists read by software from the paper's tables and supplementary files (Rummagene). Names were converted to human gene symbols, whatever the organism studied; row order is not kept.

Column: ciaa751_suppl_supplementary_table_3.xlsx-Up-reg_in_IH-TB-Ensembl_ID
Caption: response to TB and that this effect is already present in individuals with IH. **Supplementary Table 3**  Click here for additional data file
Genes (2167): HSD3B7, ANXA3, LILRB4, ZBTB47, TPM4, NABP1, DNAJC1, AGFG1, CDC42, CNGA4, EDNRB, CREM, PDLIM1, SBNO2, NSUN3, ITPRIP, CTDSPL, PTGFR, CMC2, TKT, DHDH, MAFB, H4C8, TBCA, DEPP1, SLC2A14, LEMD2, HP, MS4A4A, MYL9, SYF2, SMOX, DERA, PPP4C, ENSA, CXCL3, RAB31, ADPRH, RGS19, POLR1D, SIAH2, KXD1, SIRT7, RFXANK, TXNL1, NCF4, FOSL1, BST2, ESRRA, RAB5C, GABARAP, CREG1, UVRAG, ACTR10, LPCAT2, PSMD6, POLE4, IFNGR1, AGTRAP, SLC68A1, ADAM15, DDX60, YIPF1, ISG15, SQOR, GALNS, N4BP2L1, SPTSSA, KCNQ1, STAT2, ACP5, PDE6D, CCDC194, GPR146, NACC1, TMA7B, TCN1, RNF181, ST3GAL4, CYBA, CSTB, BPI, HCK, HEBP1, TMEM150B, DDO, SZRD1, CEP162, CDC42BPA, SPATC1, RILP, PARP12, HNRNPH2, DHRS7B, ISCA2, CARS2, S100A9, TMEM115, TMEM50A, CTIF, EIF2AK2, MYOF, RETN, TENT5A, IL27, MPZL2, YIPF3, MGAT1, PLEKHM2, OMG, IL1RN, AIG1, STARD10, HNRNPC, CRTAP, RPS6KC1, TFE3, KLHDC7B, CANT1, PNPLA6, SLC2A3, OLFML2B, MAP3K8, MTURN, HPSE, CD177, LILRB2, CORO1B, MAT2B, TMEM158, ZFYVE26, CASP9, HORMAD1, GPSM3, EXOC3L1, IRF1, VASP, FLCN, APBB3, NAIF1, LY6G6C, CALD1, ARL8B, IL18RAP, CDH23, MCEMP1, TOR1AIP1, GMNN, GET3, ADM, MPG, NFYC, ATP5PF, SCARB2, UBL4A, SLC35E4, SPOCD1, CLASRP, COASY, CD14, DECR1, KCNE1, FRAT1, FAS, SYS1, CARD16, DHRS12, GRINA, IFI27L2, DUSP3, PCK2, MS4A4E, ACOD1, UBE2S, GK, GRB2, TPI1, HLA-DMB, USP18, UBA7, PHF23, HPD, MCMBP, HMBS, RNASEK, LRRC59, MAPK3, H2AC13, ARPC1B, BSG, TAF10, LRP10, MAP2K2, SNX17, PSME1, UBE2F, USF1, CCDC71, SDHC, NDUFB10, SNX27, STAC3, GCA, SRD5A1, PGAM1, ATF6, ANKRD9, ATP6V1F, CYB5R4, TBC1D8, MAST1, RASSF4, SHROOM1, CCDC28A, PTCRA, TNIP1, ZNF213, P2RY12, SERTAD3, FGF13, SAMD14, C1QB, COQ2, PSMA6, OGFR, RBMS2, GMPR2, AFMID, SH3BP2, P2RY14, CCNA1, MFF, HSD17B11, PPP1R21, RUSC2, PRAM1, AHSP, TYMP, ZFTRAF1, SNX2, ARHGAP27, FAM8A1, ERP44, CCDC68, RHOC, SURF1, BCL6, SELENOF, GPR27, KIAA0040, RAB11A, LIPA, VAMP3, NSL1, FLVCR2, CTSL, WASF1, PARP14, LAMP1, SLC43A3, ELOVL7, DAP, RRAS, SNW1, SMCO4, MPC1, SMTNL1, RNF41, IRAK2, PCBP2, KCND1, UBA3, PSENEN, SRBD1, PRDX1, E2F1, SRGN, GALNT14, ASH2L, GASK1B, CINP, DYNLT5, PF4, SPTLC2, HOXA9, TRAPPC5, IFITM1, MAFG, ESAM, PSMB10, SAT1, UBTD1, SLC25A22, SMG5, GBP5, FNTB, LTA4H, EMC3, GPD2, SPPL2A, PARP11, SERTAD1, RELB, WDR83OS, FAM241A, DNAJC5, FSTL4, TBKBP1, PSME3IP1, CTSB, CCR1, DESI1, SLC67A1, ARL2, ARF4, SNTB1, FRMD4B, MMADHC, TNFAIP6, MPO, SHOC1, C2orf68, PPP2R3C, ACTR1A, TAP2, COMMD5, PLXNB3, KCNH7, KLF4, HSPA6, TRIM69, EVI2B, POMP, PRDX6, SRGAP1, CD209, BTK, CARS1, SLC25A44, STK3, IFI6, PSMB1, CLDN9, AP1S1, NOD1, CA12, C2, SLC25A11, SAMD9, NRN1, PGLYRP1, AFF1, XPNPEP1, ATP6V0B, SLITRK4, ZNF394, POLR2C, PRSS27, PDGFA, S1PR3, ITGAM, MAD2L1BP, IHO1, LILRB1, TMEM106A, JPT1, TCTA, MBD2, MAP1LC3B, MAN2A2, RGL4, TMEM176A, HLA-DRA, PLD3, GALC, THAP8, BCL3, IFIT3, CDK5, CUX1, MGST2, SLC39A11, KLHDC8B, TAPBP, HLA-DMA, ARSB, ERICH1, TPMT, TLR1, CFL1, FUOM, APOL6, LGALS9, SELPLG, GPR42, GRIN3B, FEZ2, SETD7, PSMG2, VWA5A, VTA1, NIBAN2, USP3, MARK3, MS4A7, ALPK1, RAB32, BMX, WDR45, OAS1, LEFTY1, IPPK, OXTR, WDR49, RPS6KA4, BCDIN3D, IGFLR1, PSMB6, NICOL1, F13A1, ROPN1L, HTATIP2, TNS3, LST1, SNORC, CTSC, COX5B, KIFC3, PLGRKT, H2BC5, PSAP, SNX20, DNAJC7, CHRNA2, STAT3, CLTA, DNAJB12, SPCS1, DTNBP1, SEPTIN4, SNAP29, IFNAR1, ETV6, ARF5, CCDC22, CD74, GNA15, LRPAP1, SLC2A6, MRPS11, TMEM141, TIMM10, MALSU1, COL10A1, RIPK2, ZNF200, SLAMF7, VPS45, CASP10, NAGA, PSMB2, MSRB2, C1QTNF12, BEX3, TIPE2, CCDC159, DCTN2, RFTN2, TBC1D2B, RERE, GNS, LY96, PPM1M, RAB6B, ARL8A, IFI16, VPS26C, IFITM3, PRKAB1, LTBR, ATP6V0A1, PARP9, ENO1, MAPRE1, GRIPAP1, UBQLN2, ACOT7, RABAC1, AP5B1, HSPB1, GALNT3, HM13, ITGA2B, MRPS18A, PRRG4, CAV2, HAUS4, JKAMP, AQP10, MARCHF3, NDUFB5, STIMATE, ARPC1A, SNAPIN, DNAJA4, DRAM2, TMEM234, SLC71A2, OSM, IL18, LAMTOR5, EMID1, SMARCD3, PEAR1, LGALS3BP, OPLAH, ASAP2, STYXL1, NDUFB6, NOAZFP, TMT1B, HELZ2, ZMAT5, EPG5, TPST2, TMEM179B, TRPM2, CGAS, BCL2L2, NCF1, RGS3, NR1H3, TOR1B, TMEM176B, MTMR14, PIM2, LAT2, LHFPL2, LILRA6, EIF4EBP1, TMEM219, SNF8, PRKAR1B, BAZ1A, PRR13, STAMBP, RPP25L, EPN1, FAM151B, HSD17B4, DBNL, CHCHD5, CDKN1A, MIIP, VAV1, PLEKHO2, SF3B5, GLMP, RNASEL, GPR141, FPR1, ANXA1, APOL1, EPB41L4B, DGLUCY, EPB41L5, RTRAF, ACOT8, CTSA, PARL, KPTN, PTPRU, RCN1, PRCP, CCDC30, GRAMD1B, C3AR1, ADAM9, GAS2L1, TCF7L1, SAMHD1, SAT2, DRC4, HBQ1, NPC2, FRMD3, AP1M2, DRAM1, NRGN, UBE2E2, FLT3, STAT1, CMTM3, OAT, PTPN2, EIF4H, TOM1, MMD, TMEM119, ALDH1A2, FBXO39, JAG1, BNIP5, ZBTB7B, TREML1, H1-0, H2AC11, SRA1, JUNB, VEGFC, SHISA5, UGP2, IL12RB1, IER3, NAGK, TSSC4, ADAMTS2, CHPT1, SCCPDH, IDI1, FAH, BIN3, RNF175, VIPAS39, THOC5, CALCOCO2, SLC6A12, PTGIR, LONRF3, MAP3K20, ZNF496, LMO2, NETO2, COPB2, CALM3, CSRNP1, LRRC27, TMEM40, ERMAP, GNPDA1, SNRPB2, ERFE, OR52K1, DEXI, ST3GAL2, UBE2L3, BNIPL, STARD3, HADHB, RIGI, CLU, ANO2, CAPZA1, DENND1A, PLEKHG6, YWHAH, FZD1, B9D2, WDFY1, ZC3H10, SPMIP5, TRAPPC12, PGS1, LAP3, PLSCR1, TOR1A, VSIG4, PLTP, JTB, ATP5PD, ATP8B4, GTF2A2, ELOB, GPR65, TMLHE, SRSF9, DAD1, PCSK6, ZNF787, GLTP, NEU1, SPTLC1, TMEM120A, BECN1, DSE, LOXL1, POMGNT2, H1-2, GBP6, SLC24A4, CYRIB, RIPOR3, FCN1, MVB12A, AP2S1, E2F4, IFI44, PLA2G4A, RILPL2, NADSYN1, TANK, TMEM229B, SCARF1, ZDHHC12, S100A6, HLA-F, IFIH1, TMEM127, CD37, CNIH1, STX4, ZNF672, MAD2L2, GMPR, C1orf198, MAFA, SLC25A6, IFI30, RHOT1, DHRS9, TAPBPL, SERF2, DPH3, CD55, ADGRG3, HGF, RTN2, B3GALT4, DNTTIP1, LRRC37A3, MYL5, FRAT2, NTNG2, CFP, SLC35B3, UBE2J2, PLA2G15, CCDC71L, CIITA, NDUFS2, PLIN3, HEPACAM2, GPBAR1, SF3B6, SPINT2, COMMD9, GBP2, SLC39A1, SUPT4H1, PLXNB2, SYNGR2, NEURL3, SDC3, SERPINB6, CWC15, ZNF341, ZBTB22, CCNDBP1, GGT1, SLC35A4, C1orf162, VDAC3, SLC37A1, H2AC6, CCDC69, MED11, RAP1GAP, GBP1, DAPP1, SNX10, KCNE3, GLB1, TSLIG1, PFKFB3, KATNIP, CAMP, PSMC1, GIMAP4, CLEC5A, ALOX5AP, NFKB2, SLC8A3, CFAP97D1, DUSP23, TGFA, ADAP2, TNFRSF1A, UQCR10, TRIB1, PTK2B, TNFSF10, KAT5, TSPAN33, ANXA5, RNF185, GRIN2D, EMC7, UAP1L1, CYB5R1, UPP1, BMAL2, LTB4R, JOSD2, RAB35, MGST1, PRKAR2B, ITPKC, NRG1, XAF1, CLEC4A, SEPTIN5, FDFT1, CEBPB, AOC1, PML, CLEC4E, SH2B2, ZBTB17, RAB4B, SH3BGRL3, PPT1, SCIMP, SUCNR1, CLMN, ALDOA, PYCARD, ITGB2, ASGR2, KDELR1, TSPAN4, CORIN, PLAUR, CHFR, EXOC1, FZD2, PTPN1, FLOT1, SMIM5, MFSD1, RAC2, SPART, DHX58, CSF3R, IFI44L, CLTCL1, TADA3, MARVELD1, TCAIM, CNN1, TAP1, C1orf226, STK16, KCTD21, MICB, NRM, FERMT3, PLBD1, UBE2A, GRN, NT5C3A, CEACAM8, SIGLEC16, NECAP1, HPCAL1, CLMP, CD274, EFNA4, MPC2, NHSL3, TFEC, MYL12A, KCNK13, H2BC11, TYROBP, LITAF, TRIM7, PCBD1, TCN2, ASPRV1, USP25, ABCD1, ERLIN1, FAM120AOS, CMPK2, OST4, TMEM60, MUC1, HCAR3, NOD2, CHMP2A, SPATA2L, CC2D2A, SMIM10, LGALS3, NAIP, ATF3, ETFA, ABLIM3, GALK1, RAB39A, STAT5A, TWF2, ATP6V1B2, TLR7, TSPAN9, NFE2L2, STOM, ACTA2, IL10RB, SWI5, ESD, GIMAP8, EPB41L3, NADK, GADD45G, CYBC1, IRF2, APOL4, PRUNE1, SLC46A2, AP3B2, ATXN7L3, SUCLG1, HK3, RHOBTB1, SDF2, SAP30, MPST, LDHA, CD33, RIN2, TXNDC12, WNT4, TSG101, C19orf38, AQP9, FOXC1, LY86, LAPTM4A, C1GALT1C1, ABCC4, PRTN3, CHPF2, DISC1, GOLPH3L, MICALL1, UBAP1, ZNF385A, OSCAR, CATSPER1, ARLN, APH1A, FZD5, TXNL4A, RFNG, CD1D, GPR137, PRR16, BAMBI, EHD1, ICAM1, ARPC3, STX12, PPP2CA, STX10, LIMK1, MYBPC3, TUBA1B, CPED1, MDK, LRG1, BTN3A3, PCP4L1, TAX1BP3, PANK2, GYG1, POLDIP3, ATP6V1G1, CMTR1, SECTM1, SYP, CDCP1, METTL9, GABBR1, B2M, RAB24, COLGALT1, TFG, RALGAPA2, KCMF1, EMC9, GNA11, LTBP1, SLC71A1, LAMP3, LILRB3, OTOF, TMEM38A, RSAD2, GLE1, ORMDL2, OAS2, SCPEP1, STX5, MTCH2, SOCS3, HLX, BCKDK, PEAK3, TLR8, FTL, RAB43, INPPL1, VCAN, ZMAT2, FKBP15, APCDD1, PIM3, ZNF784, NFKBIZ, NARF, FADS1, CASP1, NLRC4, TMEM208, ASGR1, POLR2E, ALOX5, LCP1, CYTH4, GFI1B, PPP1R7, S100A10, RCBTB2, APOL3, DYNLL1, TCIRG1, FAM114A1, LAMTOR1, TGFB1, CLEC1A, LRP1, MT1E, P4HA1, PTTG1IP, EAPP, DLG4, DDAH2, DYNLT1, PPBP, ADRA2A, SMPDL3A, EPSTI1, ALAS1, MILR1, CD48, CFAP276, CFAP126, SH3BGRL, CD40, IFI35, CCDC149, SIRPD, RSPH9, UNC5A, WBP2, TAFA2, BTN2A2, PUS3, SNX1, FFAR2, H2BC18, UQCRFS1, LYRM1, PHETA2, BLVRB, UBE2M, HSF1, MAP1A, HSBP1, H2BC4, QPCT, MACROH2A1, EXOSC4, AIF1, MEA1, ADCY3, IFNGR2, PADI2, PPP1R11, CLDN7, MRPL34, NAA38, RRAGA, CRADD, AGPAT3, EIF5A, TBXA2R, ST14, RNASE2, MOV10, GLRX, IFNAR2, TUBA8, P2RX1, TLR2, HDGF, DCAF10, SPATS2L, ATP5F1E, PFKFB2, IFIT5, HLA-DPA1, ZNF385D, HNRNPLL, NUB1, LRRC61, MAPK14, PATL1, STXBP2, RENBP, GSTM5, RAPGEF3, ELOVL1, LHFPL6, C1GALT1, MAPKAPK3, OR52K2, NFKBIA, IRF7, PLPBP, SUMO1, SAMD9L, YPEL4, GSTK1, TRIM21, AKT1S1, TLDC2, ITFG1, MXD3, MFSD2A, CASP4, PBX1, RSU1, DTX3L, NDUFA1, LYPLA1, MTG2, TPD52L2, SLC35F6, PLP2, ADAP1, TBK1, TNIP2, SLC7A7, ERI1, PCYT1B, ARHGEF10L, PDK3, TBPL1, DUSP18, EHD3, SAMSN1, DHODH, FPR2, CMTM5, SPHK1, NEDD8, GNPTG, GLIPR2, PRR11, TRIM38, IL4R, BAK1, GTF2B, DDIAS, COX6A1, RAB12, SPDYC, FGR, CFB, CLEC1B, SLAMF8, DEFA4, GFUS, CCRL2, CYB561, NHLH1, ALDH1A1, PROS1, PPCS, VSIR, NUBP1, PFDN6, BLVRA, MAF1, ACER3, HLA-DRB5, DHRSX, SLC66A2, CAPG, RUFY1, DCTN3, SH3TC2, TMEM121B, ITGB3, AIFM3, KPNB1, ATP6V1D, BATF2, AMFR, SAP30L, FBXL5, TTYH3, CASP5, LIPM, CLEC2B, CLCN5, ARHGAP6, GTPBP1, OSTF1, TMEM140, COL17A1, TMUB2, WSB1, FAM20C, CYBB, GBP3, ZBED11, TXN2, CARD6, RAB13, APC2, LYSMD2, NFAM1, PHAF1, CALHM6, PGK1, NBEAL2, ZC3HAV1L, HLA-DRB1, PIK3AP1, NDUFB1, GLA, GUCD1, BUD31, NUPR1, NUCB1, SSU72, TMEM268, KCNJ15, NR1H2, PTPA, CIAO2B, SP110, MTF1, MICU1, LTF, ATP5MF, STRAP, GPANK1, HLA-DPB1, NR1I3, TMPRSS9, THEMIS2, PIP5K1A, TMEM86B, MED12L, PSMB9, PVALB, GABARAPL2, SPIDR, LYL1, GCNT1, KIAA1958, METTL25B, MAN2B1, CHST8, ACSL5, SCYL3, AK4, PARK7, BLOC1S1, TDRD9, SLC40A1, RUFY4, TNFSF13, STON2, NPLOC4, RBCK1, MSL3, TNFRSF14, NSF, C14orf93, RAB34, FBXW5, KIF1B, BST1, TUSC2, RER1, FAM89A, NLRC5, UBE2D1, ELF4, CD163, DMAC2, CHGA, CPQ, TBL2, AUP1, TXN, HMGB3, NEXN, ATP6V1E1, DNASE1L1, PPARG, EIF1, EIF1B, TMEM255B, TSPO, STOML1, RNF208, ADPGK, ALOX12, CEACAM1, LIMK2, TIPRL, NFKBIE, SLC61A1, FCGR1A, PF4V1, ZNFX1, BEND7, NANS, ACRBP, PSMD8, PSMC2, MPIG6B, SNX12, MLX, CCR2, FAM110B, MRPL16, PPP2R5B, CMTM2, NFXL1, HOMER2, TTC9C, IL18R1, GMFG, CADM4, MLKL, AZU1, FCER1G, CLEC11A, HLA-E, S100A8, IGF2BP3, RNF135, SIRPA, RNF146, TMC4, DUSP1, HGS, ZDHHC3, GAPDH, HCAR2, PSMB8, SMIM30, GPER1, HFE, ATP5F1B, LMNB1, TMEM165, TRAFD1, MYL12B, GADD45B, PYGM, TSHZ3, MTHFD2L, IRF5, PIGV, GNB2, NMNAT1, HTRA2, CPT2, ATG7, PARP10, PKM, USP30, ARPC2, ABHD8, ADGRE1, IRAK3, TRIP4, APOL2, ANKRD22, CRAT, ACP2, H3-3B, CHMP5, FAM20A, CFDP1, CD36, EFHD2, HMOX1, SELP, COPE, SAMD4A, PIPOX, TIGAR, ZNF438, CTTN, GORASP1, NRDC, YIF1B, TMSB10, CD99L2, ACO1, SCO1, RALB, ZDHHC5, ARPC5, SLC22A4, MAP2K6, BCL2A1, CACNA1E, ACVRL1, AKAP19, PELO, B4GALT5, PRPS2, KCNE5, OS9, LYPLA2, CNIH4, SLC50A1, MTHFD2, SRP54, KIF1C, EIF4E3, FSTL3, PARP3, ZC3H12A, ZNF20, ST7L, NOL3, FUT7, FCAR, HBM, ITPRIPL2, TNFAIP2, P2RX4, MOB3C, ZNF230, GALNT2, UBAC2, TMED9, FAM32A, DAB2, ARL11, SRP14, SCN2B, NPRL3, LEPROT, PTGES3, CLEC4D, H4C3, ELMO2, EDEM2, MYD88, TLR5, SAP18, ATP1B3, DDX60L, ME2, TRIM6, ZNF524, SORT1, ASPHD2, SIGLEC15, MOSPD3, AGPAT2, RNF213, NDUFAF1, AKR1A1, GRHPR, GM2A, CYB5R3, CST3, GADD45A, CAVIN3, IFIT2, UGCG, SP140, PDSS1, STX11, PFDN2, TSC22D1, YWHAE, SHTN1, C5, NOP10, CTSZ, MNDA, SIAE, CIMAP1B, CAP1, PARVB, STK32B, FAHD1, MFSD12, TMEM62, SEC11A, CBR1, SLC9A8, HES6, B3GNT8, SLC38A5, C1QC, ATPAF2, NMI, OLFM4, CD59, RNF217, BBLN, SMTN, SLC49A3, VSIG2, TPM1, CD151, CNDP2, CD53, CAPN1, TM9SF2, TMT1A, ZDHHC19, TIMP1, STN1, RAB5IF, AOAH, SLC16A3, CPVL, RTN4, EFEMP2, OAS3, LYZ, RNF13, LY6E, DERL2, CASZ1, HEXD, TNNT3, REEP4, ACSL1, TRIM56, ABHD12B, MITD1, SLFN12, PSME2, P2RY13, GRIN3A, THOC7, TGFB1I1, TPM3, AANAT, TMEM91, CUEDC2, TRPM4, GP9, KIAA0319L, ZFAND3, IL15RA, ROGDI, NECTIN2, CHMP2B, RUBCN, MCTS1, ZFP36, SEC61B, HAVCR2, LRRC4, FGL2, TIFA, C5orf15, CIRSR, FOLR2, SLC51A, IL31RA, ATP6V0D1, ACSL3, PRDX3, ZMYND15, TBC1D2, MICA, MAP3K11, MED8, ACVR1B, RAB1A, CCND3, EGFL7, DRD4, MYL6B, VRK3, MVP, HLA-A, HHEX, SLC35A5, SKA3, TRIM25, RHBDF2, CD163L1, MARCO, DRAP1, IGBP1, ZDHHC18, TMEM33, LGALS1, TTC1, FUCA2, TOR4A, TRAPPC1, RMI2, TRIM22, PRTFDC1, CSTA, UNC93B1, MACROH2A2, SGIP1, ATP6V1C1, CMBL, SIGLEC1, ITGB5, P2RX7, SNX21, CETP, TSC22D4, PGRMC1, RTCA, MTMR11, GSTO1, PTK2, ATOX1, PNP, LAIR1, MPDU1, TAF12, WAS, LSM10, UQCR11, MGAM2, OSER1, NCF2, KLHL6, PHF21A, ZNF684, ZBP1, HYAL2, SH3BGRL2, TIMM17B, SIRT6, SCAND1, FBXL19, C14orf119, DRC8, SIPA1L1, CHMP1A, SLC66A3, MED18, GBP4, CD38, XK, KARS1, XRN1, SEZ6, CCL25, DZIP1L, JMJD6, MTX1, CHMP6, SPG21, CYREN, MANBAL, BATF, MCTP1, RAB10, GBA1, CTSD, CUL1, PSMB5, RNF149, CKLF, RFC2, CRYM, WSB2, GYPC, CRISP3, POLR2J, PTMS, KCNMA1, DHRS13, DYSF, DEDD, NKAP, LMAN2, EXOC3L4, H1-6, CXCL16, NDUFAF3, LY6G6F, NDUFB3, ADA2, HES4, CACFD1, COA6, DNPEP, RCVRN, PRKAG1, ELANE, KCTD3, SIGLEC9, C1QA, H2AJ, FTH1, PHTF1, PRKCD, MARCHF5, SMIM1, LARP1, PTGS1, AIM2, CREB5, CDHR5, TANGO2, TIMMDC1, ZDHHC2, TK2, ZNF277, FFAR3, SLC9A9, FGD2, TINF2, TMEM79, SIRT2, CSAD, HS1BP3, PLA2G4C, OASL, NPTN, TOR2A, CSF2RB, SH3GLB1, FKBPL, SLC26A8, BRK1, WIPI1, ANKHD1-EIF4EBP3, LDLR, CASP7, DEFA3, FHIP1B, NKIRAS2, GPR84, CEBPD, ORAI3, DYNLRB1, SHARPIN, SPI1, IRAK4, RFX5, HLA-C, JAML, C3orf38, S100A11, SHKBP1, NFE2, MYPOP, EHBP1L1, TRIM5, TSPAN17, CTSS, ANOS1, PHC2, COTL1, RAB20, GHITM, PLEKHO1, HPN, CST7, GSDMD, SDHAF3, RNF31, YBX1, SELENON, ANO6, DPYD, HAAO, ZC3H3, RTF2, UBE2D3, SFT2D1, FANCA, DNAH2, WDR13, APOBEC3A, NFIL3, TRANK1, PSTPIP2, ITM2B, TRPV4, MIA3, FDPS, NKIRAS1, ABCC3, ISG20, HBD, IGFBP7, FLOT2, MAPKAPK2, GTPBP2, ITGA7, PLAC8, PLOD2, STAB1, SRP19, SDHB, JAK2, ARRB2, PILRA, MFAP1, PGD, CD300LF, SPARC, KLHL35, TMEM70, GPR161, DOK1, IDO1, TNFSF13B, PCMT1, GNG5, MR1, GRAMD1A, IL1B, GDI2, PTGR1, SRPK1, DNAJA1, ZNF467, VRK2, H3C4, GK3, GIMAP2, GUCY1A1, BLZF1, RNF130, MGST3, EWSR1, TMEM59, MARCHF2, SIL1, CCDC97, RAB1B, LACTB, LCN2, SESTD1, SOCS1, BRI3, TFDP1, TFPI, BTF3, STX17, PSMA5, TMEM205, CDC42EP4, SLC27A3, FES, SERPINA1, GBGT1, BORCS8, FKBP1A, KLHDC8A, ETV7, PDCD6, CTNNAL1, PDCD1LG2, C12orf76, H2BC21, TRIM27, TNFRSF10D, LIF, IL15, MAX, GSR, SLC1A3, PRELID1, LGALS8, ANKRD13A, TNNT1, CLPTM1, NCSTN, SPX, TICAM1, AURKAIP1, COX8A, CHP1, TESK2, SERPINE1, DCUN1D3, ALAS2, TMEM80, SCAMP4, ATP1B2, COPS7A, NGFR, AQP1, MGLL, OMA1, VPS9D1, ZNHIT1, NHLRC3, KCTD2, ANXA2, TXNL4B, ATP5MJ, ACAA1, DNAH17, PLAAT4, NAPA, NAMPT, PPP1R3D, RBM23, NUDT16, ANXA4, OAF, TMEM51, MNT, IFITM2, KLF1, KYNU, SELL, PFKFB4, IFI27, SYT15, ARF1, BTN3A1, CDIPT, ATP5MG, INSL3, RGS10, LRMDA, LOXL3, PEF1, OR2B6, SERP1, H3C12, RNF114, LSM6, ATP6V0E1, RTP4, ARPC4, VIL1, CEL, ELMOD3, RHOG, GALM, G0S2, NCKAP1L, DCAF11, GTF3C6, LOC124904411, GNG11, ARMH1, MUL1, MRPL23, KIAA2013, DOCK4, TDRD7, HOMER3, PTPRN, MPP1, SERPING1, H2BC12, MYLK, FERRY3, S100A12, GPX1, SPATA1, LILRA5, GRB10, GUK1, PAQR6, EIF4G3, ODAD3, SDSL, NMNAT3, AKIRIN2, CLIC1, JAK3, GAS7, RAB8A, CHSY1, H3-5, NT5M, GAS6, PYGL, PXT1, HEXB, WARS1, VAMP8, TRAF7, SEPHS2, HMGCL, LAMTOR2, ADAMTSL4, CNGB1, MITF, SCN1B, UBE2L6, RRAGD, PGLS, SLC25A34, FBXO6, PSMB4, TMEM144, MMP1, PHF11, MATCAP1, CYB561D2, FUT4, KCTD12, SNRNP35, VNN1, LTAP1, PSMA4, SLC22A16, KCNJ2, DEGS1, MSRB1, MRPL44, MMRN1, GDF15, CD300A, MPP3, CXCL10, ABCA7, IDH1, KIAA0930, CD86, LDAF1, PLEK, RALY, ARID5A, CES2, PLB1, TM2D2, FIG4, VAPA, EGF, SRC, CTDNEP1, ATG3, POLB, RNF24, TP53I3, SNX3, PNKD, TPP1, IL17RC, PPP1R3B, YKT6, PARVG, TRAPPC3, SIPA1L2, ACOT9, GPR108, TOR3A, FCGR2A, SERPINB1, LRRFIP2, COQ8B, MPZ, GP6, HLA-B, NASP, NECAP2, TMEM167A, RIPK3, KREMEN1, USB1, HDAC4, IRF9, XKR7, CD63, UBXN6, UBAC1, DNAJC4, OPRL1, COPS5, NIPSNAP3A, MS4A6A, FURIN, CD44, GUCY1B1, VAMP5, TMED3, METTL22, SP100, SOWAHD, VTI1B, MARCHF1, CDKN2D, C18orf21, ALDH3B1, CDK5RAP2, STMP1, CDS2, MYL6, SLC12A8, PLOD1, IGSF6, NBN, ACSS2, SLC25A28, JAM3, CEACAM3, MT2A, IGHMBP2, NIT1, ZDHHC7, CD300E, NIPAL1, STX8, CD300C, WWC3, DNASE2, RIN1, RELT, MMP8, TMEM11, MGAT4B, EMILIN2, MAOB, LCP2, TGM2, VSIG10L, KCNMB1, ENDOD1, AGPAT1, LMTK2, LRRC25, ACHE, LIPH, SNX11, FAM111A, LPCAT3, VPS25, LYPD5, MOB1A, ATF5, WASHC3, BAIAP2L1, HCCS, TTC7B, GCH1, MSR1, FXYD6
